Paper: PMC8326377
Source: Rummagene, which extracts columns of genes from supplementary tables. Genes are given as human symbols even where the study used another organism, and not in the table's order.

Column: fcell-09-617172.nxml--Primer
Caption: 95°C for 15 s. All primers were designed and synthesized by Sangon Bioengineering Company (**Table 1**)  mRNA PCR primerFTOGAPDHHLA-GMMP2MMP7MMP9VEGFAVEGFRALKBH5WTAPYTHDF2METTL3IGFBP1IGFBP2IGFBP3
Genes (15): WTAP, METTL3, KDR, HLA-G, IGFBP3, FTO, VEGFA, IGFBP2, ALKBH5, IGFBP1, YTHDF2, MMP2, GAPDH, MMP7, MMP9
